Paper: PMC12548496
Gene lists read by software from the paper's tables and supplementary files (Rummagene). Names were converted to human gene symbols, whatever the organism studied; row order is not kept.

Column: ADMA-37-2506266-s001.docx-8-Reference
Genes (7): RPS19, RPS20, RPS21, RPS23, RPS24, RPS25, RPS26
